Gene lists read by software from the paper's tables and supplementary files (Rummagene). Names were converted to human gene symbols, whatever the organism studied; row order is not kept.

Genes (17): NLGN3, MAP2K4, DMD, PCYT1B, RBM6, C17orf67, CNKSR2, MATR3, GRIA3, POU2F2, TCF4, PPP1CC, PBX3, ZNF521, TENM4, HNRNPK, SON
Column: jitc-13-6-s001.pdf-1-Unnamed_2

Paper: PMC12142143
